Paper: PMC8677026
Gene lists read by software from the paper's tables and supplementary files (Rummagene). Names were converted to human gene symbols, whatever the organism studied; row order is not kept.

Column: KRNB_18_1940020.nxml--Gene_name
Caption: by mass spectrometry (nano-LC-MALDI-TOF/TOF). Using this approach, 10 putative non-ribosomal ADAR2-associated factors were identified (**Table 1**)  ADAR2-RNP complex in HIV-1 expressing cells identified by nano-LC MALDI-TOF/TOF. ProteinPilot Unused ProtScore (Conf) >1.30 (95.0%). All the 10 non-ribosomal proteins identified as putative ADAR2-interacting factors are indicatedADAR2ADAR1PSF (SFPQ)TOP1TOP1MNCLDHX15XPO4NONO (p54 nrb)HNRNPC1/C2ZN317
Genes (6): ADAR, ADARB1, DHX15, NUCLEOLIN, TOP1, XPO4
